Paper: PMC2704959
Source: Rummagene, which extracts columns of genes from supplementary tables. Genes are given as human symbols even where the study used another organism, and not in the table's order.

Column: pcbi.1000446.s001.doc-0-Ambit_Gene_Symbol
Caption: from biological and mechanistic standpoints. This yielded a panel of 290 kinases, identified in **Table S1**  List of kinases used for analysis.(0.44 MB DOC)  Click here for additional data file
Genes (137): PRKD2 CAMK2G CSNK2A2 CAMK2A FLT1 CSK PHKG2 ACVR1 ACVRL1 STK11 BRSK2 NTRK2 MAP2K3 CDK11A TEK SRPK1 FLT3 MYLK RPS6KA6 CAMK4 PKN2 RET MAP2K2 DDR2 MELK SLK IKBKE TXK DAPK1 CHEK1 AURKB RPS6KA2 MARK3 AURKA AKT2 TYK2 BMP2K PAK3 CDK16 STK25 MAP3K12 CSNK1G1 NEK7 ITK SRMS FYN CAMK1G BRAF PRKCD MAP3K11 MAPK9 PHKG1 PDGFRB STK36 STK24 MAP4K5 DCLK1 RIPK1 MAP3K4 AKT3 NEK6 RIPK2 MAP3K20 CDK5 CDK11B STK17B WEE1 ERBB4 BMX LATS1 EPHA2 LIMK2 CLK3 TGFBR1 EPHB1 MYLK2 TESK1 AAK1 LYN SIK2 FGFR2 STK33 PRKCQ NTRK3 BTK STK38L MAPKAPK2 MAPK8 CLK2 PTK2 PIM3 RPS6KA4 ERBB2 PDGFRA PRKACB CDK3 CDK9 MAPK4 PAK5 TLK1 PLK1 MKNK2 LATS2 PAK2 EPHA1 CDC42BPA ANKK1 TNK1 ACVR1B EPHB2 JAK1 MAPK11 STK3 INSR DCLK2 FRK RAF1 BLK CSNK1G2 EPHA5 PRKG2 TNK2 MERTK EIF2AK2 STK32B STK17A FGFR3 COQ8A CSNK1A1L HCK MARK2 EPHA6 FER PRKCE NEK1 PIM2 GSK3B

Column: pcbi.1000446.s001.doc-0-Entrez_Gene_Symbol
Caption: from biological and mechanistic standpoints. This yielded a panel of 290 kinases, identified in **Table S1**  List of kinases used for analysis.(0.44 MB DOC)  Click here for additional data file
Genes (137): BRSK2 RIOK3 PRKCD IKBKE MAP3K5 PKN2 EGFR RIPK1 MAP2K2 EPHB4 MAP2K1 AURKA DCLK1 KIT FGR MAP4K5 MYLK CSNK2A1 MST1 IGF1R CDC42BPG PKN1 SRC STK38L PAK2 MAP3K10 DAPK3 TESK1 MAPK15 CDK11B NTRK2 GSK3B IRAK3 SRMS CAMK2D CDK18 MARK2 RAF1 AKT1 CLK1 ABL2 MAPK1 STK33 NTRK1 AKT2 TEC MAPK6 MUSK PHKG1 BMP2K MAPK14 SIK2 ITK PTK2B CAMK1D NEK5 EPHA8 CDK2 TEK RPS6KA4 CDK3 PAK1 MAP3K11 PRKAA2 EPHA4 CDK14 LATS1 EPHB1 PIM2 PDGFRA NEK6 ACVRL1 FLT1 CSNK1E TTK FGFR1 TIE1 PAK6 PLK4 PTK2 PRKG1 PAK5 CSNK2A2 PRKCQ WEE1 MKNK1 BMX PIM1 MKNK2 TNK1 FGFR2 STK3 FLT4 CDK9 DDR1 CAMKK2 RPS6KA1 STK16 CAMK1G NLK MARK1 MAP2K6 GSK3A CAMK2G PRKD1 AXL DDR2 EPHA1 CDK8 BRSK1 KDR BMPR2 PRKG2 MELK PIP4K2B LIMK2 ACVR1 STK25 MAPK8 LIMK1 MYO3B FRK CSNK1G1 CLK2 TNIK LTK CSK RPS6KA6 ERBB2 CSF1R STK17A EPHA5 PRKACA ACVR2B MAP4K4 TXK LYN

Column: pcbi.1000446.s001.doc-0-Accession_Number
Caption: from biological and mechanistic standpoints. This yielded a panel of 290 kinases, identified in **Table S1**  List of kinases used for analysis.(0.44 MB DOC)  Click here for additional data file
Genes (138): MET CDK14 EPHA3 RPS6KA1 MYO3B JAK3 MARK4 IRAK3 RPS6KA3 CSF1R TLK2 EGFR BMPR2 CAMKK2 YES1 MAP3K9 MAPKAPK5 NLK DCLK3 PAK1 TYRO3 STK26 LTK MAPK7 CAMK1D PLK3 EPHB4 NEK9 FGR BRSK1 CIT DMPK SYK NEK2 MAP2K6 PKMYT1 NUAK1 PRKAA1 RIOK3 PIP5K1A DDR1 FES STK4 CAMK2B AXL RIOK1 SRPK2 TIE1 BMPR1A MARK1 EPHA8 PLK4 MAPK3 ACVR2A MAP2K4 CAMK1 TTK TGFBR2 PIK3CA STK16 FLT4 CDK7 MAP2K1 TEC KIT RPS6KA5 STK32C PRKD1 PTK6 MYO3A NUAK2 MAPK15 FGFR1 CDC42BPB CDK18 AKT1 NTRK1 MAP3K10 SRC FGFR4 ROS1 DYRK1B MUSK MAP4K3 MAPK1 MAP3K5 INSRR PIM1 ACVR2B CLK4 CDC42BPG TSSK1B LIMK1 PAK4 IGF1R KDR EPHA4 ALK CAMK2D CLK1 EPHA7 LCK CSNK2A1 CDK2 GSK3A CDK17 CSNK1E PRKCH ABL1 PRKX DAPK3 MKNK1 MAPK10 PKN1 PDPK1 MYLK4 MAP4K4 PAK6 GAK DAPK2 TNNI3K MAP4K1 ABL2 ZAP70 CDK8 PRKG1 CSNK1G3 STK10 EPHB3 PTK2B CSNK1D AURKC TNIK PRKD3 PIP4K2B COQ8B NEK5 CAMKK1

Column: pcbi.1000446.s001.doc-0-AAK1
Caption: from biological and mechanistic standpoints. This yielded a panel of 290 kinases, identified in **Table S1**  List of kinases used for analysis.(0.44 MB DOC)  Click here for additional data file
Genes (133): MAP3K9 NUAK1 CDK17 NEK9 BTK INSR BRAF DYRK1B RPS6KA5 PLK3 MAP3K4 PAK4 PDPK1 EIF2AK2 FYN BMPR1A BLK PIK3CA ZAP70 JAK2 NEK2 STK36 TSSK1B MAPKAPK2 DMPK PRKX CDK7 COQ8A NEK7 CSNK1D CAMK2B PIM3 EPHA3 GAK FGFR3 PTK6 NUAK2 FES LATS2 MET MAP2K4 TLK2 CDK16 EPHB3 MAP2K3 SLK MAP3K20 PRKD2 MAPK7 FLT3 TGFBR1 EPHB2 STK24 STK10 RET MERTK DAPK2 DCLK2 COQ8B PIP5K1A MAPK10 INSRR MAPK9 LCK PRKCE RIOK1 CDK11A ERBB4 PAK3 STK26 PKMYT1 TLK1 CLK4 CLK3 SRPK1 MAPK3 EPHA2 CDC42BPA CSNK1G3 CSNK1G2 ROS1 CAMK4 CDK5 CIT TGFBR2 RPS6KA2 CAMK2A ACVR2A AURKC CAMKK1 ALK NTRK3 FGFR4 PRKD3 STK17B SRPK2 MARK3 MYO3A ACVR1B ANKK1 PRKCH ABL1 PHKG2 MAPKAPK5 TYRO3 CDK19 MAP4K1 CHEK1 PLK1 AKT3 SYK EPHA7 STK11 CAMK1 MARK4 MAP4K3 NEK1 STK32B DCLK3 PDGFRB AURKB MYLK2 CDC42BPB TNK2 FER HCK RIPK2 CSNK1A1L EPHA6 DAPK1 STK32C TNNI3K MAPK12
